Paper: PMC13666414
Source: Rummagene, which extracts columns of genes from supplementary tables. Genes are given as human symbols even where the study used another organism, and not in the table's order.

Column: v1.xml-Table_3-Gene_Symbol
Genes (5): CXCL8 GAPDH IL6 PTGS2 TBP
